Paper: PMC10643363 (part 9 of 13)
Source: Rummagene, which extracts columns of genes from supplementary tables. Genes are given as human symbols even where the study used another organism, and not in the table's order.

Column: 41467_2023_43123_MOESM4_ESM.xlsx-Supplementary_Data_21-Supplementary_Data_21_Top_un-imageable_temporal_markers_during_early_embryonic_heart_development
Caption: abstracts, as well as the NIH Molecular Imaging and Contrast Agent Database (MICAD) comprising 453**1**  Supplementary Data 1-37
Genes (193): ABI2, ACTA2, ACTC1, ACTN4, AHNAK, AKAP9, ALDOC, ATP5ME, ATP5MJ, ATP5PO, BEST1, BGN, BPTF, C11orf96, CASQ2, CBX5, CCND2, CCNI, CD99, CDKN2C, CENPF, CLTC, COL18A1, COL1A1, COL2A1, COL3A1, COL4A1, COL9A3, COLEC11, COX5A, COX6A2, COX6C, COX7A1, COX7B, CRYAB, DCN, DDIT4, DDX17, DDX6, DSP, DST, ECPAS, EEF1A1, EFNB2, EGFL7, EGR1, EIF3F, EIF3L, EIF4B, ELN, FHL2, FOS, FOSB, GAPDH, GOLGA4, GOLGB1, GPX4, H1-2, H4C3, HDLBP, HERC2, HLA-C, HMGA1, HMGN2, HNRNPA1, ID3, IER2, IFITM3, IGF2, IGF2BP1, IGF2BP2, JUN, JUNB, JUND, KCTD12, KDM5A, KHSRP, KLF2, KMT2C, KMT2E, KTN1, LGR4, LPP, LTBP3, LUM, MACF1, MAP4K4, MB, MDK, MFAP4, MIMS2, MSX1, MT-ATP6, MT-ATP8, MT-CO1, MT-CO2, MT-CO3, MT-CYB, MT1H, MYL2, MYL3, MYOCD, MZT2B, NCOA4, NEBL, NFAT5, NICOL1, NIPBL, NUCKS1, PABPC1, PALLD, PBX1, PFKP, PHKA1, PLAC9, PLVAP, PNISR, PNRC1, POPDC2, POSTN, PPIA, PPP1R12B, PRDM1, PRDX2, PRRC2C, PTMA, RACK1, RAP1GAP2, RPL11, RPL12, RPL13, RPL18, RPL21, RPL26, RPL27, RPL28, RPL31, RPL32, RPL36, RPL37A, RPL41, RPL5, RPL9, RPLP0, RPS11, RPS12, RPS14, RPS15, RPS15A, RPS16, RPS17, RPS19, RPS24, RPS25, RPS4X, RPS9, RUNX1T1, RYR2, SCAF11, SDHA, SEC31A, SERBP1, SERF2, SET, SHROOM1, SLC25A4, SLC8A1, SORBS2, SPARC, SPARCL1, SPECC1, SPTAN1, SRRM1, SRRM2, SYNE1, SYNE2, SYTL5, TECRL, TGM2, TMSB10, TNNI3, TNRC6B, TTC3, TXNIP, UBA52, UBL5, UBR4, UQCRH, VCL, WDR97, WNK1, WNT4, ZFP36

Column: 41467_2023_43123_MOESM4_ESM.xlsx-Supplementary_Data_21-Unnamed_1
Caption: abstracts, as well as the NIH Molecular Imaging and Contrast Agent Database (MICAD) comprising 453**1**  Supplementary Data 1-37
Genes (188): ABI2, ACTA2, ACTC1, ACTN4, AHNAK, AKAP9, ALDOC, ATP5ME, ATP5MJ, ATP5PO, BEST1, BGN, BPTF, C11orf96, CASQ2, CBX5, CCND2, CCNI, CD99, CDKN2C, CENPF, CLTC, COL18A1, COL1A1, COL2A1, COL3A1, COL4A1, COL9A3, COLEC11, COX5A, COX6A2, COX6C, COX7A1, COX7B, CRYAB, DCN, DDIT4, DDX17, DDX6, DSP, DST, ECPAS, EEF1A1, EFNB2, EGFL7, EGR1, EIF3F, EIF3L, EIF4B, ELN, FHL2, FOS, FOSB, GAPDH, GOLGA4, GOLGB1, GPX4, H1-2, H4C3, HDLBP, HERC2, HLA-C, HMGA1, HMGN2, HNRNPA1, ID3, IER2, IFITM3, IGF2, IGF2BP1, IGF2BP2, JUN, JUNB, JUND, KCTD12, KDM5A, KHSRP, KLF2, KMT2C, KMT2E, KTN1, LGR4, LPP, LTBP3, LUM, MACF1, MAP3K20, MAP4K4, MB, MDK, MFAP4, MIMS2, MSX1, MT1H, MYL2, MYL3, MYOCD, MZT2B, NCOA4, NEBL, NFAT5, NICOL1, NIPBL, NUCKS1, PABPC1, PALLD, PBX1, PFKP, PHKA1, PLAC9, PLVAP, PNISR, PNRC1, POPDC2, POSTN, PPIA, PPP1R12B, PRDM1, PRDX2, PRRC2C, PTMA, RACK1, RAP1GAP2, RPL11, RPL12, RPL13, RPL18, RPL21, RPL26, RPL27, RPL28, RPL31, RPL32, RPL36, RPL37A, RPL41, RPL5, RPL9, RPLP0, RPS11, RPS12, RPS14, RPS15, RPS15A, RPS16, RPS17, RPS19, RPS24, RPS25, RPS4X, RPS9, RUNX1T1, RYR2, SCAF11, SDHA, SEC31A, SERBP1, SERF2, SET, SHROOM1, SLC25A4, SLC8A1, SORBS2, SPARC, SPARCL1, SPECC1, SPTAN1, SRRM1, SRRM2, SYNE1, SYNE2, SYTL5, TECRL, TGM2, TMSB10, TNNI3, TNRC6B, TTC3, TXNIP, UBA52, UBL5, UBR4, UQCRH, VCL, WDR97, WNK1, WNT4, ZFP36

Column: 41467_2023_43123_MOESM4_ESM.xlsx-Supplementary_Data_22-Supplementary_Data_22_Full_list_of_unique_un-imageable_regional_markers_of_early_embryonic_heart
Caption: abstracts, as well as the NIH Molecular Imaging and Contrast Agent Database (MICAD) comprising 453**1**  Supplementary Data 1-37
Genes (562): ABCB10, ACSM3, ACTA2, ACTC1, ACTG2, ACTN2, ACTN4, ADIPOR1, ADPRHL1, AEBP1, AEN, AFF1, AGO2, AGTPBP1, AKIRIN1, ALDH1A2, ALDOA, ALDOC, ALPK2, ANKRD1, ANKRD18B, ANKRD9, ANOS1, ANP32B, ANXA7, AP2B1, APOBEC3C, ARF1, ARHGEF12, ARID3A, ARID4B, ARL4A, ASAP1, ASH1L, ASH2L, ATF3, ATF4, ATP2A2, ATP5F1E, ATP5MC1, ATP5MC3, ATP5ME, ATP5PF, ATP5PO, BCL2L1, BEST1, BLVRB, BMP2K, BNIP3, BNIP3L, BPGM, BPTF, BRAP, BROX, BTF3, BTG1, BTG2, C1orf198, C6orf62, C7, C9orf78, CACYBP, CALM1, CALM2, CALR, CASQ2, CAST, CAVIN1, CBX3, CBX5, CCDC117, CCDC59, CCN2, CCNI, CDC34, CDKN1A, CDKN1B, CEBPG, CERCAM, CHCHD10, CHD3, CHPF, CHPT1, CIRSR, CITED2, CKAP4, CLCN3, CLK1, CLU, CNBP, COL18A1, COL4A1, COL9A2, COPS3, COPZ2, CORO1C, CORO6, COX4I1, COX5A, COX5B, COX6A2, COX6B1, COX6C, COX7A1, COX7B, COX7C, COX8A, COXFA4, CPEB4, CPOX, CREBRF, CREG1, CRIP2, CRISPLD1, CRYAB, CSPP1, CSRP3, CST3, CSTB, CTBP2, CTNNAL1, CTSE, CYC1, DCAF12, DCUN1D1, DDI2, DDIT3, DDX3X, DEDD2, DES, DMTN, DNAJA1, DNAJB1, DNAJB2, DRAM1, DUSP1, DYNLL2, DZIP1, EEF1A2, EHD1, EIF1, EIF2S2, EIF3J, EIF5, EIF5B, ELL2, ELN, ELOF1, EMC3, ENO3, EPB42, ERMAP, ESPN, ETF1, FABP3, FAM117A, FAM20B, FAXDC2, FBLIM1, FBLN5, FBN2, FBXO7, FBXW2, FBXW7, FECH, FGF12, FHL2, FITM1, FKBP8, FLACC1, FOS, FOSB, FOXC1, FOXO3, FRG1, FRZB, FURIN, GADD45A, GADD45G, GALNT10, GALNT2, GAPDH, GCC2, GCLC, GCLM, GDF15, GEM, GFI1B, GLRX5, GNG2, GOLGA4, GPI, GRAP2, GSPT1, GTF3A, GUK1, GYPB, H1-2, H2AZ1, HAGH, HAPLN1, HCFC1R1, HDGF, HES4, HEXIM1, HIC1, HIPK1, HMBS, HMCN1, HMOX1, HNRNPA1, HNRNPC, HSPB1, HSPB3, HSPB7, HSPG2, HSPH1, HTRA1, ICAM4, IDH2, IER2, IFT20, IGF2BP2, IGFBP2, IGFBP7, IK, IQGAP2, ISCU, ISYNA1, ITLN1, JUNB, KANK1, KAT2B, KCTD20, KEL, KIAA0232, KLF2, KLF3, KPNA4, KPNA6, LAMB1, LAPTM4B, LARP1, LDB3, LDHA, LDHB, LIMCH1, LOXL1, LRP10, LRRC32, LRRN1, LSM14A, LTBP1, LTBP2, LYL1, MACO1, MAF, MAFB, MAGED2, MAN2A2, MAP1LC3B, MAP2K7, MARF1, MARK3, MAX, MB, MBNL3, MDH1, MEGF6, MEIS1, MEIS3, MFHAS1, MICAL2, MIMS2, MKI67, MKNK2, MKRN1, MLXIP, MOB1B, MPP1, MT-CO1, MT-CO2, MT1E, MT1F, MT1H, MT1HL1, MT1X, MT2A, MTPN, MTURN, MTUS2, MXI1, MYBPC3, MYL2, MYL3, MYL4, MYL6, MYL7, MYL9, MYLIP, MYLK3, MYOM1, MYOZ2, MYRF, MYT1, NACA, NAPA, NARF, NAV1, NCOA4, NDRG1, NEBL, NEO1, NET1, NFIB, NHERF1, NIPBL, NKX2-5, NOTCH3, NPL, NPM1, NPPA, NPPB, NPRL3, NRBP1, NRDC, NREP, NSD3, NUDT4, OAZ1, OPTN, OSBP2, P4HB, PA2G4, PABPC1, PAM, PAPOLA, PCBP1, PCGF5, PDAP1, PDE3A, PDLIM1, PDLIM3, PDLIM5, PENK, PFKP, PFN2, PGAM2, PHF3, PHOSPHO1, PIEZO2, PIP4K2A, PITX1, PLIN2, PLN, PLOD1, PMEPA1, PNRC1, POLE3, POPDC2, POSTN, PPIF, PPP1CB, PPP1R10, PPP1R12B, PPP1R14A, PPP1R14C, PPP1R15A, PPP1R1A, PPP4R3A, PRDM2, PRDX2, PRSS35, PRXL2A, PSMA7, PSMF1, PTGES3, PTP4A2, PTPRD, QSOX1, R3HDM4, RAB10, RAB8B, RAD23A, RAD23B, RALGPS2, RAP1GAP, RARRES2, RB1CC1, RBFOX2, RBM24, RBM38, RBPMS2, RESF1, RGS10, RHAG, RIOK3, RMND5A, RNF10, RNF207, ROBO1, RORA, RPL36AL, RPS27L, RRAD, RSRC2, RYR2, S100A10, S100A4, SAP18, SAP30BP, SAT1, SBSPON, SDC2, SDHA, SEC14L1, SEC31A, SELENOK, SELENOW, SEMA5B, SENP6, SERPINE2, SERTAD2, SET, SETD2, SFRP5, SH3BGR, SHOC2, SIAH2, SLC20A1, SLC25A39, SLC25A4, SLC30A10, SLC38A2, SLC38A5, SLC39A8, SLC8A1, SLU7, SMAD6, SMARCA5, SMIM1, SMIM5, SMOC2, SMPX, SMYD1, SNAP29, SNTA1, SNX22, SOD1, SOD3, SORBS2, SPECC1, SPTA1, SPTB, SQSTM1, SRP72, SSR4, SSX2IP, ST13, STAG2, STAT5B, STAU1, STK17A, STRADB, SUGT1, SVBP, SVIL, SYF2, TACC2, TAL1, TALDO1, TAX1BP1, TBX18, TCEA3, TCP11L2, TECRL, TENT5C, TERF2IP, TESC, TGFBI, TGM2, THBS2, THSD4, TINAGL1, TLCD4, TM4SF1, TMA7, TMBIM1, TMBIM6, TMCC2, TMEM14C, TMEM158, TMOD1, TMT1A, TNNC1, TNNI1, TNNI3, TNNT1, TNNT2, TP53BP2, TPI1, TPM1, TPM2, TPT1, TRAK2, TRIAP1, TRIM58, TRIM63, TSHZ2, TSPAN14, TSPAN17, TSPAN5, TTC3, TTN, TUBA4A, TUBB1, TXN, UBAC1, UBB, UBC, UBE2B, UBE2H, UBR2, UBXN6, UCP2, UFD1, UGCG, UHMK1, UQCR10, UQCRB, UQCRC1, UQCRH, UQCRQ, USP12, USP15, USP28, USP32, VCAN, VCF1, WAC, WASF2, WDR26, WNK1, WNK2, XIRP1, XK, XPC, XPO7, YBX3, YOD1, YPEL3, YPEL4, YWHAH, YY1, ZBTB7A, ZEB2, ZFAND5, ZFHX4, ZFP36L2, ZMAT2, ZNF451, ZYX

Column: 41467_2023_43123_MOESM4_ESM.xlsx-Supplementary_Data_22-Unnamed_1
Caption: abstracts, as well as the NIH Molecular Imaging and Contrast Agent Database (MICAD) comprising 453**1**  Supplementary Data 1-37
Genes (563): ABCB10, ACSM3, ACTA2, ACTC1, ACTG2, ACTN2, ACTN4, ADIPOR1, ADPRHL1, AEBP1, AEN, AFF1, AGO2, AGTPBP1, AKIRIN1, ALDH1A2, ALDOA, ALDOC, ALPK2, ANKRD1, ANKRD18B, ANKRD9, ANOS1, ANP32B, ANXA7, AP2B1, APOBEC3C, ARF1, ARHGEF12, ARID3A, ARID4B, ARL4A, ASAP1, ASH1L, ASH2L, ATF3, ATF4, ATP2A2, ATP5F1E, ATP5MC1, ATP5MC3, ATP5ME, ATP5PF, ATP5PO, BCL2L1, BEST1, BLVRB, BMP2K, BNIP3, BNIP3L, BPGM, BPTF, BRAP, BROX, BTF3, BTG1, BTG2, C1orf198, C6orf62, C7, C9orf78, CACYBP, CALM1, CALM2, CALR, CASQ2, CAST, CAVIN1, CBX3, CBX5, CCDC117, CCDC59, CCN2, CCN3, CCNI, CDC34, CDKN1A, CDKN1B, CEBPG, CERCAM, CHCHD10, CHD3, CHPF, CHPT1, CIRSR, CITED2, CKAP4, CLCN3, CLK1, CLU, CNBP, COL18A1, COL4A1, COL9A2, COPS3, COPZ2, CORO1C, CORO6, COX4I1, COX5A, COX5B, COX6A2, COX6B1, COX6C, COX7A1, COX7B, COX7C, COX8A, COXFA4, CPEB4, CPOX, CREBRF, CREG1, CRIP2, CRISPLD1, CRYAB, CSPP1, CSRP3, CST3, CSTB, CTBP2, CTNNAL1, CTSE, CYC1, DCAF12, DCUN1D1, DDI2, DDIT3, DDX3X, DEDD2, DES, DMTN, DNAJA1, DNAJB1, DNAJB2, DRAM1, DUSP1, DYNLL2, DZIP1, EEF1A2, EHD1, EIF1, EIF2S2, EIF3J, EIF5, EIF5B, ELL2, ELN, ELOF1, EMC3, ENO3, EPB42, ERMAP, ESPN, ETF1, FABP3, FAM117A, FAM20B, FAXDC2, FBLIM1, FBLN5, FBN2, FBXO7, FBXW2, FBXW7, FECH, FGF12, FHL2, FITM1, FKBP8, FLACC1, FOS, FOSB, FOXC1, FOXO3, FRG1, FRZB, FURIN, GADD45A, GADD45G, GALNT10, GALNT2, GAPDH, GCC2, GCLC, GCLM, GDF15, GEM, GFI1B, GLRX5, GNG2, GOLGA4, GPI, GRAP2, GSPT1, GTF3A, GUK1, GYPB, H1-2, H2AZ1, HAGH, HAPLN1, HCFC1R1, HDGF, HES4, HEXIM1, HIC1, HIPK1, HMBS, HMCN1, HMOX1, HNRNPA1, HNRNPC, HSPB1, HSPB3, HSPB7, HSPG2, HSPH1, HTRA1, ICAM4, IDH2, IER2, IFT20, IGF2BP2, IGFBP2, IGFBP7, IK, IQGAP2, ISCU, ISYNA1, ITLN1, JUNB, KANK1, KAT2B, KCTD20, KEL, KIAA0232, KLF2, KLF3, KPNA4, KPNA6, LAMB1, LAPTM4B, LARP1, LDB3, LDHA, LDHB, LIMCH1, LOXL1, LRP10, LRRC32, LRRN1, LSM14A, LTBP1, LTBP2, LYL1, MACO1, MAF, MAFB, MAGED2, MAN2A2, MAP1LC3B, MAP2K7, MAP3K20, MARCHF2, MARCHF8, MARF1, MARK3, MAX, MB, MBNL3, MDH1, MEGF6, MEIS1, MEIS3, MFHAS1, MICAL2, MIMS2, MKI67, MKNK2, MKRN1, MLXIP, MOB1B, MPP1, MT1E, MT1F, MT1H, MT1HL1, MT1X, MT2A, MTPN, MTURN, MTUS2, MXI1, MYBPC3, MYL2, MYL3, MYL4, MYL6, MYL7, MYL9, MYLIP, MYLK3, MYOM1, MYOZ2, MYRF, MYT1, NACA, NAPA, NARF, NAV1, NCOA4, NDRG1, NEBL, NEO1, NET1, NFIB, NHERF1, NIPBL, NKX2-5, NOTCH3, NPL, NPM1, NPPA, NPPB, NPRL3, NRBP1, NRDC, NREP, NSD3, NUDT4, OAZ1, OPTN, OSBP2, P4HB, PA2G4, PABPC1, PAM, PAPOLA, PCBP1, PCGF5, PDAP1, PDE3A, PDLIM1, PDLIM3, PDLIM5, PENK, PFKP, PFN2, PGAM2, PHF3, PHOSPHO1, PIEZO2, PIP4K2A, PITX1, PLIN2, PLN, PLOD1, PMEPA1, PNRC1, POLE3, POPDC2, POSTN, PPIF, PPP1CB, PPP1R10, PPP1R12B, PPP1R14A, PPP1R14C, PPP1R15A, PPP1R1A, PPP4R3A, PRDM2, PRDX2, PRSS35, PRXL2A, PSMA7, PSMF1, PTGES3, PTP4A2, PTPRD, QSOX1, R3HDM4, RAB10, RAB8B, RAD23A, RAD23B, RALGPS2, RAP1GAP, RARRES2, RB1CC1, RBFOX2, RBM24, RBM38, RBPMS2, RESF1, RGS10, RHAG, RIOK3, RMND5A, RNF10, RNF207, ROBO1, RORA, RPL36AL, RPS27L, RRAD, RSRC2, RYR2, S100A10, S100A4, SAP18, SAP30BP, SAT1, SBSPON, SDC2, SDHA, SEC14L1, SEC31A, SELENOK, SELENOW, SEMA5B, SENP6, SERPINE2, SERTAD2, SET, SETD2, SFRP5, SH3BGR, SHOC2, SIAH2, SLC20A1, SLC25A39, SLC25A4, SLC30A10, SLC38A2, SLC38A5, SLC39A8, SLC8A1, SLU7, SMAD6, SMARCA5, SMIM1, SMIM5, SMOC2, SMPX, SMYD1, SNAP29, SNTA1, SNX22, SOD1, SOD3, SORBS2, SPECC1, SPTA1, SPTB, SQSTM1, SRP72, SSR4, SSX2IP, ST13, STAG2, STAT5B, STAU1, STK17A, STRADB, SUGT1, SVBP, SVIL, SYF2, TACC2, TAL1, TALDO1, TAX1BP1, TBX18, TCEA3, TCP11L2, TECRL, TENT5C, TERF2IP, TESC, TGFBI, TGM2, THBS2, THSD4, TINAGL1, TLCD4, TM4SF1, TMA7, TMBIM1, TMBIM6, TMCC2, TMEM14C, TMEM158, TMOD1, TMT1A, TNNC1, TNNI1, TNNI3, TNNT1, TNNT2, TP53BP2, TPI1, TPM1, TPM2, TPT1, TRAK2, TRIAP1, TRIM58, TRIM63, TSHZ2, TSPAN14, TSPAN17, TSPAN5, TTC3, TUBA4A, TUBB1, TXN, UBAC1, UBB, UBC, UBE2B, UBE2H, UBR2, UBXN6, UCP2, UFD1, UGCG, UHMK1, UQCR10, UQCRB, UQCRC1, UQCRH, UQCRQ, USP12, USP15, USP28, USP32, VCAN, VCF1, WAC, WASF2, WDR26, WNK1, WNK2, XIRP1, XK, XPC, XPO7, YBX3, YOD1, YPEL3, YPEL4, YWHAH, YY1, ZBTB7A, ZEB2, ZFAND5, ZFHX4, ZFP36L2, ZMAT2, ZNF451, ZYX

Column: 41467_2023_43123_MOESM4_ESM.xlsx-Supplementary_Data_23-Supplementary_Data_23_Full_list_of_regional_and_cell_type_un-imageable_markers_of_adult_heart
Caption: abstracts, as well as the NIH Molecular Imaging and Contrast Agent Database (MICAD) comprising 453**1**  Supplementary Data 1-37
Genes (855): ABCA1, ABL2, ABLIM1, ABR, ACKR1, ACSL1, ACSL4, ACSM1, ACTA1, ACTA2, ACTB, ACTC1, ACTG2, ACTN1, ACTN2, ADAM19, ADAMTS1, ADAMTS2, ADAMTS4, ADAMTSL1, ADAMTSL3, ADCY3, ADGRG1, ADGRL3, ADIRF, ADM, AFF3, AFG2A, AGAP1, AGBL4, AGO3, AGPAT4, AHI1, AK1, AKAP13, AKR1B1, AKR1C3, ALDH1A2, ALOX5AP, ALPK3, AMOTL1, ANGPTL4, ANK3, ANKH, ANKRD1, ANKRD17, ANXA1, AOPEP, APBB2, APOBEC3A, APOD, APOE, ARB2A, AREG, ARHGAP26, ARHGAP31, ARHGDIB, ARHGEF26, ARL2, ARRDC3, ASTN2, ATF3, ATG7, ATP10A, ATP13A3, ATP1B3, ATP5F1E, ATP5ME, ATP5MF, ATP5MG, ATP5MK, ATP5PO, ATP8B1, ATXN1, B2M, B4GALT5, BABAM2, BACE2, BAG3, BANK1, BCL2A1, BIRC3, BLTP1, BMP1, BMPER, BMX, BRINP3, BTBD9, BTF3, BTG2, C11orf96, C12orf57, C1QA, C1QB, C1QC, C1QTNF1, C5AR2, CACYBP, CADM1, CALM2, CAMK1D, CAMK2D, CAMK4, CAMKMT, CAPN7, CARMIL1, CAVIN3, CCL2, CCL4L2, CCN1, CCSER1, CD48, CD59, CD63, CD81, CD9, CDC42EP4, CDK2AP2, CDKAL1, CDKN1A, CEBPB, CEBPD, CEMIP2, CEP112, CFB, CFD, CFH, CFL1, CFP, CGNL1, CHCHD2, CHORDC1, CHRD, CHSY1, CLASP1, CLEC4E, CLIC1, CLK1, CLSTN3, CLTB, CMIP, CMYA5, CNKSR3, CNN1, CNTNAP3B, COL14A1, COL4A1, COL5A1, COL6A3, COL8A1, COMMD6, COX17, COX4I1, COX5B, COX6A1, COX6B1, COX6C, COX7A1, COX7A2, COX7B, COX7C, COX8A, COXFA4, COXFA4L2, CP, CPA3, CPQ, CRIP2, CRISPLD2, CRK, CRYAB, CST3, CTNNA3, CTSD, CTTNBP2NL, CUX1, CYCS, DAAM1, DAB2, DAB2IP, DCN, DDIT4, DENND1A, DENND2A, DENND4A, DENND4C, DEPP1, DES, DLC1, DLG2, DMD, DNAJA1, DNAJA4, DNAJB1, DNAJB4, DNMBP, DOCK5, DOK5, DOK6, DPT, DST, DUSP1, DUSP4, DYM, DYNLL1, DYSF, ECE1, ECHDC3, EDA, EDIL3, EEF1A1, EEF1D, EFHD2, EGR1, EHBP1, EID1, EIF1, EIF4A1, EIF4G3, EIF5A, ELL2, ELOB, ELOC, ELOVL5, ELOVL6, EMP1, EPB41L3, EPHA5, ETV6, EVI5, EVL, EXT1, EYA4, FABP4, FABP5, FAM20A, FAM20C, FAU, FBN2, FBXL17, FBXO34, FCGR2B, FCHO2, FCN1, FER, FGD4, FGF12, FHIP2B, FHIT, FHL2, FKBP1A, FKBP5, FLNB, FMNL2, FNDC3B, FNIP2, FOS, FOSB, FOXO1, FOXP1, FRMD4B, FTO, FXYD6, G0S2, GADD45B, GALNT2, GAPDH, GATA4, GFPT2, GJA4, GLIS3, GLS, GNG11, GOLGA8A, GPATCH8, GPM6A, GPRIN3, GPX4, GRB10, GREB1L, GRK5, GSE1, GUK1, GULP1, GYPC, H2AZ1, H3-3A, H3-3B, H4C3, HAMP, HAVCR2, HDAC4, HDAC9, HES1, HES4, HIBCH, HIGD1A, HIP1, HK3, HLA-A, HLA-C, HMBOX1, HMCN2, HMGB1, HMOX1, HSPB1, HSPB6, HSPD1, HSPE1, HSPG2, HSPH1, ID1, ID2, ID4, IER2, IER5, IFI27, IFITM1, IFITM2, IFITM3, IGF1, IGFBP2, IGFBP3, IGFBP7, IL17RA, IL18R1, IL1B, IL1RAP, IL1RAPL1, IL1RAPL2, IL33, IL4R, IL6ST, IMMP2L, INHBA, INO80D, INPP4B, IQSEC1, ITM2B, JAK2, JUN, JUNB, KANK2, KANSL1L, KAZN, KCNAB1, KCNE1, KCNMB2, KCNT2, KCTD8, KDM4C, KIAA1217, KLF2, LAMA2, LAMA3, LAMB1, LAPTM4A, LARGE1, LBP, LDB2, LDB3, LDHA, LDLRAD3, LEPR, LEPROT, LILRA5, LIMK2, LINGO1, LPIN1, LRBA, LRMDA, LRP1B, LRP4, LRRC49, LRRTM3, LRRTM4, LSS, LYZ, MAGI2, MAMDC2, MAML2, MAML3, MAN1A1, MAP3K8, MB, MCPH1, MCU, MECOM, MEIS2, METRNL, MFGE8, MICOS10, MICU1, MID1, MIF, MLIP, MLKL, MLLT10, MOB3B, MPP7, MPPED2, MRTFA, MRTFB, MSI2, MT-ATP6, MT-CO1, MT-CO2, MT-CO3, MT-CYB, MT1A, MT1E, MT1M, MT1X, MT2A, MTHFD1L, MTSS1, MVB12B, MVD, MXD1, MYBPC3, MYC, MYL12B, MYL2, MYL4, MYL6, MYL7, MYL9, MYOM1, NAALADL2, NACA, NALF1, NAMPT, NAV3, NCKAP5, NCOR2, NDRG4, NEBL, NEDD8, NEU1, NF1, NFIL3, NFKBIA, NFKBIZ, NHS, NHSL2, NIBAN2, NOVA1, NPM1, NPPA, NPPB, NR4A1, NR4A3, NRBP2, NRXN3, NSD1, NSMCE2, NSUN6, NT5C2, NTM, NTN1, NUPR1, NXN, OAZ1, OLFM2, OPCML, OSMR, OST4, PACS1, PALLD, PAM, PAN3, PAPSS2, PARD3B, PARK7, PATJ, PBX1, PCCA, PCDH15, PCDH7, PCDH9, PCED1B, PCNX2, PDE1C, PDE3A, PDE7B, PDE8A, PDK4, PDLIM3, PDLIM5, PDZD2, PER1, PET100, PFDN2, PFDN5, PFKFB3, PFN1, PGAP1, PGM5, PGS1, PIBF1, PIEZO1, PIP4K2A, PITPNA, PKHD1L1, PKP4, PLA2G2A, PLA2G5, PLCB1, PLCG2, PLCL1, PLD1, PLEKHB2, PLSCR4, PLXNA2, PLXNA4, PLXND1, PODN, POLR1F, POLR2L, POMP, PPARGC1B, PPFIA2, PPIA, PPIF, PPM1L, PPP1R14A, PPP1R15A, PPP3CA, PRDX2, PRICKLE1, PRKAG2, PRKG1, PRKN, PRSS23, PRUNE2, PSMA2, PSMA7, PSMB1, PSMB3, PSMB6, PSME1, PTGIS, PTMA, PTP4A3, PTPN14, PTPRG, PTX3, PZP, QSOX1, RAB5C, RACK1, RAD51B, RAI14, RALGAPA2, RAN, RAPGEF4, RAPGEF5, RAPH1, RARRES1, RASAL2, RASD1, RASGEF1B, RASSF4, RASSF8, RBFOX2, RBM20, RBM8A, REC114, RERE, RETN, REV3L, RFX3, RGS1, RHOB, RHOC, RHOJ, RHOU, RIMS1, RIPOR3, RND3, RNF111, RNF145, RNF149, ROBO2, ROMO1, RORA, RPL10, RPL10A, RPL11, RPL12, RPL13, RPL13A, RPL14, RPL15, RPL18, RPL18A, RPL19, RPL21, RPL22, RPL23, RPL23A, RPL24, RPL26, RPL27, RPL27A, RPL28, RPL29, RPL3, RPL30, RPL31, RPL32, RPL34, RPL35, RPL35A, RPL36, RPL36AL, RPL37, RPL37A, RPL38, RPL39, RPL41, RPL5, RPL6, RPL7, RPL7A, RPL8, RPL9, RPLP1, RPLP2, RPS11, RPS12, RPS13, RPS14, RPS15, RPS15A, RPS16, RPS18, RPS19, RPS2, RPS20, RPS23, RPS24, RPS25, RPS26, RPS27, RPS27A, RPS28, RPS29, RPS3, RPS3A, RPS4X, RPS4Y1, RPS5, RPS6, RPS7, RPS8, RPS9, RYR2, S100A11, S100A12, S100A6, S100A8, S100A9, SAA1, SAMD4A, SAP18, SASH1, SBDS, SBNO2, SCAPER, SCD, SCLT1, SCMH1, SDCCAG8, SDHD, SEC61G, SELENOK, SELENOM, SELENOP, SERF2, SERPINB1, SERPINH1, SETBP1, SFRP1, SGCD, SGIP1, SGK2, SH3D19, SH3PXD2A, SH3RF3, SHROOM3, SIK3, SIPA1L1, SIPA1L2, SIRAL2, SKAP2, SKI, SKIL, SKP1, SLC11A1, SLC1A3, SLC24A3, SLC25A25, SLC25A37, SLC25A4, SLC25A5, SLC26A3, SLC38A11, SLC39A8, SLC4A4, SLC66A2, SLC7A2, SLC8A1, SLFN12L, SLIT3, SLN, SMAD6, SMAD7, SMG6, SMYD3, SNRPD2, SNU13, SNX9, SOCS3, SOD1, SOD3, SORBS2, SOX5, SPATS2, SPC25, SPDYE2, SPIDR, SPOCK1, SPP1, SPRED1, SPSB1, SPTSSA, SREBF1, SRP14, SRPK2, SRRM2, SRSF3, SSH2, ST3GAL1, ST6GAL1, ST6GALNAC3, STAMBPL1, STARD13, STEAP2, STK3, STK38L, STXBP4, SUMO2, SVIL, SYNE1, TACC1, TAGLN, TANC2, TBC1D16, TBC1D2, TBC1D8, TBX20, TCAP, TCF4, TCF7L2, TGFBR3, THBD, THBS1, THSD7A, TIAM1, TIAM2, TIMP1, TLE2, TLL1, TMA7, TMBIM4, TMCC1, TMED2, TMEM108, TMEM117, TMEM59, TMSB10, TMSB4X, TMTC1, TNFAIP3, TNFSF8, TNIK, TNNC1, TNNI3, TNNT2, TPD52L1, TPI1, TPM1, TPM2, TPPP3, TPRG1, TPT1, TRIB1, TRIO, TRMT112, TRPM3, TSC22D1, TSC22D3, TTN, TUBA1B, TULP4, TXN, TXNIP, UBA52, UBASH3B, UBB, UBE2E2, UBE2S, UBL5, UBR1, UGGT2, UPK3B, UQCR10, UQCR11, UQCRB, USP36, USP39, USP53, UTY, UVRAG, VGLL4, VIM, VMP1, VPS13A, VPS13B, VPS13D, VTI1A, WARS1, WDPCP, WDR49, WDR70, WDR83OS, WWOX, WWTR1, YBX3, ZCCHC24, ZCCHC7, ZFAND2A, ZFAND5, ZFAT, ZFP36, ZHX2, ZMYM4, ZNF264, ZNF385B, ZNF438, ZNF521, ZNF536, ZNF609, ZSWIM6

Column: 41467_2023_43123_MOESM4_ESM.xlsx-Supplementary_Data_24-Supplementary_Data_24_Adult_global_heart_un-imageable_cell_type_markers
Caption: abstracts, as well as the NIH Molecular Imaging and Contrast Agent Database (MICAD) comprising 453**1**  Supplementary Data 1-37
Genes (619): AACS, AADAC, ABCA10, ABCA6, ABCA8, ABCA9, ACACB, ACAP1, ACP5, ACSL1, ACSM1, ACSM3, ACTG2, ACVR1C, ADAMTS8, ADGRE2, ADGRL4, ADIPOQ, AGAP2, AIF1, ALOX15, ALOX15B, ALOX5, AMN, ANGPTL8, ANKRD30A, ANO2, ANXA3, ANXA8, APBB1IP, APOBEC3A, AQP1, AQP3, AQP9, ARHGAP20, ARHGEF15, ARL11, ARL4C, ARTN, ASCL2, B2M, BCL11B, BCL2A1, BCL6B, BICC1, BICDL1, BIN2, BLK, BMP10, BNC1, BTK, BTNL9, C16orf54, C19orf33, C1QA, C1QB, C1QC, C1QTNF9, C1orf162, C2CD4C, C3AR1, C5AR1, C5AR2, C6orf141, C7, CA12, CADM2, CADM3, CADM4, CALHM6, CAPG, CARD10, CARD11, CARD9, CBLN1, CCDC80, CCL14, CCL18, CCL20, CCL3, CCL4, CCL4L2, CCL5, CCR1, CCR6, CCR7, CD180, CD2, CD200, CD209, CD244, CD247, CD300C, CD300E, CD300LB, CD300LF, CD300LG, CD3D, CD3E, CD3G, CD40LG, CD48, CD53, CD59, CD6, CD69, CD7, CD79A, CD86, CD96, CDH2, CDH5, CDIN1, CEBPA, CENPM, CFB, CFP, CGN, CHI3L1, CHL1, CHRDL1, CIB4, CIDEA, CIDEC, CILP, CIMIP2B, CKMT1B, CLDN1, CLDN15, CLDN5, CLEC10A, CLEC4D, CLEC4E, CLEC4G, CLEC5A, CLEC7A, CNTFR, COL28A1, COL6A3, COL9A3, CORO1A, COTL1, COXFA4L3, CPA3, CPA4, CR1, CRB2, CRTAM, CSF2RA, CSF3R, CST7, CSTA, CTNNA3, CTSW, CXCL16, CXCL2, CXCR6, CYBB, CYP27C1, CYTH4, CYTIP, CYYR1, DCN, DENND1C, DENND2D, DGAT2, DIPK2B, DOK2, DOK3, DPT, DTHD1, DUSP2, DUSP4, ECSCR, EGFL7, EGFLAM, ELOVL6, EOMES, EREG, F2RL3, F8, FABP5, FAIM2, FAM110C, FAM167B, FASLG, FATE1, FBN1, FBXO2, FCER1A, FCER1G, FCGBP, FCGR1A, FCGR2A, FCGR2B, FCMR, FCN1, FCN3, FCRL3, FCRL6, FFAR2, FFAR4, FGD2, FGF12, FGFBP2, FHL2, FHOD3, FLRT3, FMN1, FNDC4, FOXD3, FXYD3, FYB2, G0S2, GALNT17, GALNT9, GAPT, GBP5, GCKR, GDPD5, GFI1, GFRA3, GINS3, GLIS1, GNA15, GNG11, GNLY, GPAM, GPD1, GPIHBP1, GPM6A, GPM6B, GPR171, GPR174, GPR183, GPR65, GPR84, GPT2, GRAMD1B, GRB7, GRIK3, GRIP1, GUCY1A2, GYG2, GZMA, GZMH, GZMK, GZMM, HAMP, HAS1, HCK, HCST, HEPACAM, HEPN1, HK3, HMOX1, HPSE2, HSD17B6, HSH2D, HYAL2, ICAM2, ICOS, ID1, IFI27, IFI30, IFNG, IGF1, IGSF21, IKZF1, IKZF3, IL10, IL18RAP, IL1B, IL1RN, IL7R, INSC, IRF5, IRX4, ITIH3, ITK, ITLN1, ITM2A, JAKMIP1, KANK4, KCNA4, KCNE1, KCNH8, KCNJ3, KCNK5, KCNMB4, KCNT2, KIF1A, KIR2DL1, KIR2DL3, KIR2DL4, KIR3DL2, KIRREL3, KLB, KLK11, KLRB1, KLRC1, KLRC2, KLRC4, KLRC4-KLRK1, KLRF1, KMO, KYNU, LAG3, LAIR2, LAPTM5, LAX1, LBP, LCK, LCN6, LCP1, LEP, LGALS12, LGI4, LHX6, LILRA1, LILRA2, LILRA5, LILRA6, LILRB1, LILRB2, LILRB3, LILRB4, LILRB5, LIMD2, LIPE, LPAR4, LRRC10B, LRRC2, LRRC25, LRRIQ3, LST1, LTB, LVRN, LY9, LYPD2, LYPD6, LYVE1, LYZ, LZTS1, MAFB, MAL, MALL, MARCO, MATK, MCEMP1, MCOLN3, ME1, MEFV, MEGF10, MEST, MFSD2A, MLIP, MLXIPL, MMRN2, MNDA, MPEG1, MPZ, MRAP, MREG, MS4A14, MS4A2, MS4A4A, MS4A4E, MS4A6A, MS4A7, MSR1, MST1, MYBL1, MYBPC3, MYBPHL, MYCT1, MYL4, MYL7, MYOM1, MYRF, NCF2, NCF4, NCKAP1L, NCOR2, NCR1, NCR3, NDNF, NEGR1, NHERF2, NKAIN3, NKG7, NOTCH4, NOTUM, NOX4, NPDC1, NPPA, NR2F1, NRN1, NRXN1, NRXN3, NTNG1, NWD2, OR51E2, OSCAR, OSM, OTOGL, P2RY10, PBX4, PC, PCDH7, PCK1, PCSK2, PDE3B, PDPN, PDZK1IP1, PECR, PFKFB1, PHLDA2, PHYHIP, PIK3AP1, PIK3R3, PIM2, PITX2, PKD1L1, PKHD1L1, PLA2G2A, PLA2G7, PLAAT5, PLAC8, PLEK, PLEKHB1, PLIN1, PLIN4, PLP1, PMP2, PNPLA2, PNPLA3, POTEI, POTEJ, PRF1, PRG4, PRIMA1, PRRT4, PRSS36, PTGER2, PTPN22, PTPN7, PTPRB, PTPRF, PTPRZ1, PYHIN1, RAC2, RAMP2, RAMP3, RASAL3, RASGEF1C, RASGRP4, RASIP1, RASSF2, RBM20, RBM47, RBP7, RELN, RERGL, RETN, RGS18, RHAG, RHOH, RNASE1, RNASE2, RNASE6, ROBO4, RTN1, RUNX3, RXRG, RYR2, S100A12, S100A8, S100A9, S100B, S100P, S1PR4, S1PR5, SAA1, SAA2-SAA4, SAMD3, SAMSN1, SBK2, SCARA5, SCD, SCML4, SCN9A, SDS, SEMA3B, SEMA3F, SERPINA1, SGCD, SGK2, SH2D1A, SH2D1B, SH2D2A, SHANK3, SHD, SHISA9, SIGLEC1, SIGLEC10, SIGLEC14, SIGLEC9, SIRPB1, SIRPB2, SIRPG, SIT1, SKAP1, SLAMF6, SLAMF7, SLAMF8, SLC11A1, SLC19A3, SLC35F1, SLC37A2, SLC39A8, SLC5A12, SLC8A1, SLFN12L, SLIT2, SLITRK2, SLITRK6, SLPI, SMPD3, SORBS2, SORCS1, SOX10, SOX17, SOX18, SOX2, SOX7, SPI1, SPN, SPP1, SRCIN1, ST6GALNAC5, STXBP2, SYK, SYNPR, SYT10, SYT4, SYTL1, TAFA5, TAGAP, TASL, TBC1D10C, TBL1Y, TBX21, TBXAS1, TEK, TENM2, TENM3, TFAP2A, TFEC, TFF3, TGM1, THEMIS, THEMIS2, THRSP, TIPE2, TLL1, TLR2, TLR8, TM4SF1, TM4SF18, TMEM132C, TMEM156, TMEM88, TMIGD2, TMSB10, TNFSF8, TNNI2, TPO, TPSAB1, TPSB2, TRAF3IP3, TRARG1, TRAT1, TREM1, TREM2, TRHDE, TRPM2, TSPAN11, TSPAN7, TSTD1, TTN, TTPA, TYROBP, UBASH3A, UCP1, UPK1B, UPK3B, VENTX, VIP, VIT, VMO1, VNN1, VSIG4, VTCN1, VWDE, VWF, WFDC1, WFDC2, WWC1, XCL1, XCL2, XKR4, ZAP70, ZBP1, ZMYND15, ZNF117, ZNF385B, ZNF536, ZNF683
